Paper: PMC11914151
Source: Rummagene, which extracts columns of genes from supplementary tables. Genes are given as human symbols even where the study used another organism, and not in the table's order.

Column: 41467_2025_57913_MOESM1_ESM.pdf-1-Sampling_site
Genes (17): RPS17 RPS18 RPS25 HTR1E RPS26 RPS24 RPS16 RPS20 RPS23 RPS29 RPS19 RPS28 RPS21 RPS27 RPS15 FAU RPS13
